Paper: PMC8478452
Gene lists read by software from the paper's tables and supplementary files (Rummagene). Names were converted to human gene symbols, whatever the organism studied; row order is not kept.

Column: aem.00832-21-s0006.xlsx-supp_table5-site; aem.00832-21-s0004.xlsx-supp_table3-site
Genes (5): SLC4A1, MAB21L3, ACKR2, DIO3, DIO2
